Gene lists read by software from the paper's tables and supplementary files (Rummagene). Names were converted to human gene symbols, whatever the organism studied; row order is not kept.

Genes (6): ACVR1B, ITGB3, STAT3, MUC1, IGFBP1, LIF
Column: 12958_2018_Article_377.nxml--Gene
Caption: system (Applied Biosystems, Foster City, CA, USA) using the primer sequences listed in Table **1**  Primer sequences of PCR18 sSTAT3IGFBP1ITGB3MUC1LIFACVR1B

Paper: PMC6011509
